Paper: PMC5751275
Source: Rummagene, which extracts columns of genes from supplementary tables. Genes are given as human symbols even where the study used another organism, and not in the table's order.

Column: ijms-18-02673.nxml--Official_Gene_Symbol
Caption: μL of QuantiTect® SYBR® Green PCR (Master Mix Qiagen GmbH, Hilden, Germany) and primers (**Table 2**)  Oligonucleotide sequences of primers used for RT-qPCR analysisSTARIl1BPORGAPDHACTBHPRT
Genes (11): DHCR7, GFI1, IL1B, INSIG1, POR, SCAP, SEC14L2, SREBF1, STAR, STARD4, STAT5B

Column: ijms-18-02673.nxml--Gene
Caption: μL of QuantiTect® SYBR® Green PCR (Master Mix Qiagen GmbH, Hilden, Germany) and primers (**Table 2**)  Oligonucleotide sequences of primers used for RT-qPCR analysisSTARIl1BPORGAPDHACTBHPRT
Genes (5): ACTB, GAPDH, HPRT1, POR, STAR
